Source: Rummagene, which extracts columns of genes from supplementary tables. Genes are given as human symbols even where the study used another organism, and not in the table's order.

Genes (1426): CDKN1C, DUSP1, ARHGAP35, GNL2, ZNF672, RING1, DDIT4L, MAF1, CCDC59, MT1E, COX4I1, TRIP12, TPD52L2, CGGBP1, SRSF11, BRD3OS, BAG3, RABL6, ZCCHC17, CS, CREBBP, SPRY2, FARP1, MSANTD3, RPL19, SMAP1, RSU1, PSAT1, MTFR1L, FADS1, TIMM10B, ALMS1, EMP3, CPEB4, BRD2, NACC1, GATAD2B, MRPS10, NDUFA1, RNF212, CEP57, TULP4, LAMTOR1, PLPP5, UBR4, MARK4, FADS2, SLC38A2, RPL18A, NOP14, CTSB, UBE2D2, TMA7, RHOQ, PSMD5, ASS1, HACD3, ZNF805, TOR1AIP2, CALM1, PLK3, TAF2, ANKLE2, SPTBN1, GOLGA7, MED4, ABCF2, GMPPA, ALPK1, COQ5, ADGRG7, SNRPC, REEP3, F2RL2, TACC1, ZNG1E, ANKRD9, NR2F1, FLNC, TOMM22, OTUD5, ZEB2, FEM1B, GSTK1, COL6A1, IPO4, SNAP29, LYRM4, RPS27A, OSBPL9, ARRDC3, PPP2R3C, SNRNP200, BBC3, MED19, SMARCC1, SOX9, DZIP1, LY6E, RPL35A, KIF2A, MRPS2, COPZ1, GNL3, SLC44A1, GOLGA5, PPM1M, FILIP1L, LOXL1, GPX7, PPP6R2, TAOK3, SLC25A6, ALG8, SH3BGRL, SETD5, MCUB, TNRC6A, PARN, BCAS4, CARS2, PAFAH1B1, B3GLCT, KIAA2013, QPRT, CCDC50, LRFN3, AMPD2, MGAT4B, SCAPER, HIC1, ZNF592, EEA1, IMMT, TOX2, SPAG7, FBXW11, ANXA1, CHURC1, TUG1, EIF5B, DCBLD2, HSPH1, RAB7A, RTL5, PPHLN1, PIK3C2A, ZNF644, SYMPK, ERCC6L2, RPL11, KMT5A, FKBP9, FAM174C, XBP1, USP25, MIEN1, CCT2, RPL23, RARS1, SREK1IP1, MEAF6, HIGD2A, RPL3, RNF114, PRDX2, AKT3, RAD1, EHD4, PLEKHM2, RPL30, RBBP8, STK17B, ARPC2, DUT, PPP1R9A, NUPR1, ITGAE, WDR45B, MRPS16, TMEM119, ZFP36L1, TET1, GTPBP8, MOB4, BROX, DGCR2, ELOF1, ZNF146, APH1A, PDS5A, ACADM, MRPS27, TMEM237, FIS1, CTNND1, RAB10, PAQR5, RNF41, CDC42EP2, RAB8B, USP3, MRPL9, BAZ1A, MTFR1, ARHGAP42, MRPL53, STAM2, MRPL43, UGGT2, CTTNBP2NL, NCOA7, COLGALT1, AK5, MAP1B, RPL37A, MAP2K2, INTS6, HTATSF1, EIF2B3, ATP6V1A, RPS13, PEX3, COA4, ORAI2, SLC35A3, MAN1A2, SREK1, ZBTB18, SBF1, WARS1, OSER1, XPA, LSG1, BSDC1, POLR3H, NUP50, TNFRSF11B, EMC10, HPS5, CYFIP1, PPIL3, AEN, CSNK1A1, RABL3, JAGN1, ACO1, FHIP2B, AFF4, TRPS1, ACTR8, RBM22, KCMF1, IDH3B, U2SURP, ACTN1, KDELR1, DBN1, KIF9, GABARAPL1, YBX1, CNIH1, PIK3IP1, ME1, LRRC37B, ACOT9, VHL, ACTN4, GPR137, SEPTIN7, TBC1D5, GATAD2A, BEND6, C8orf33, ZC3H6, TBC1D23, ELAC2, SLC29A1, MBD3, ZFC3H1, RHOB, HYCC1, TUBA1C, IMPDH2, MEGF9, MTSS2, PDLIM2, STARD3, TAF10, ZNF22, ASCC2, SNRNP25, ECD, DMAC2, MED13, QRICH1, PRDX6, NFE2L3, PALS2, DROSHA, GPI, KIF13A, GOLM2, PABPC4, CTR9, AZI2, GRSF1, HSF1, ZNF3, COPS5, SIRPA, IFITM2, FN1, MXRA8, COX8A, PHGDH, IL1R1, BPNT2, PPP2R2D, CSNK1G3, TAF15, JMJD8, FAM177A1, PSMA4, FBXO25, JUND, SATB1, RPL23A, TMEM54, ARL6IP1, PCYT1A, ARHGAP22, SIAE, TRAP1, TRIP6, CALM2, CCND1, FHL2, FAM53C, ATF5, SPON2, HAAO, CCDC90B, ALKBH5, KIAA1143, DSEL, STRAP, EHD1, ODC1, SYT7, ERGIC1, RBIS, NDUFA5, ZNF397, GPC1, BTF3, WAC, WDR5, AP1B1, UTP14C, CCNI, MLF2, GIPC1, ZCRB1, PKN2, MXD4, PDIA3, THBS2, PGM2, MFN1, ARL6IP5, MDM4, MARK3, RPL13A, TRA2B, TXNDC15, TMEM106C, ARF4, RPL15, SF3B5, USP42, GET1, HSBP1, TOB1, PMEPA1, PLAUR, ANAPC13, CARD19, ITGA7, RPS26, TMEM250, MTRES1, MTCH1, SPG7, PACC1, ING3, TNPO2, HSCB, DVL1, OAZ1, GALNT5, DDB1, PPP1CB, ELAVL1, SPTAN1, E2F4, SPCS3, TMEM183A, SLC31A1, STK39, ABI2, RNF220, KIF3A, USP5, TFG, CASP8AP2, ZNF106, AOPEP, SNRPB2, GPATCH11, SUMO1, EEF1AKMT1, NDUFV2, MGST3, NPC2, SMS, MPC1, MPG, METTL2B, LGALS3, PPP1R11, CAPRIN2, GHITM, BCAR1, S100A16, SESN3, METTL9, RCN1, VEZT, COPB2, SBF2, BCAS3, EHBP1, DNAJC8, PHB2, RPS27L, FIBCD1, B3GALNT2, PEDS1, TBCA, RPS15, SF3B3, SFPQ, ANKRD49, FAM32A, MRPL10, MMAB, TBC1D10B, PAFAH1B2, HPRT1, MYADM, JMJD1C, MOSPD1, CD82, GTF2I, GPAM, EIF4G2, H3-3B, VCL, JMJD4, PIP4K2B, IRF2BP2, EIF2B5, BAZ2B, SCAMP1, KIAA1191, UFL1, NR2F2, UGCG, NRP2, PLEKHO2, COMT, RIC8A, ALAD, FOXO3, ZNF358, CEP70, ZNF593, ZBTB21, HSF2BP, SPOP, ACTG2, WDR46, PARP14, PTP4A2, GNG11, UBQLN1, EFHC1, CDK2AP1, PRKAB2, CCNC, DRAM1, FOS, MTA1, PDS5B, EMD, JUN, NPAT, ATP13A3, FLII, MEIS3, C6orf47, UFM1, PTBP1, ARHGAP5, EEF1A1, SMIM15, ETF1, GADD45GIP1, DLC1, UTP23, RBFOX2, MEMO1, PFDN5, USP9X, UBC, ABCE1, USF2, RRAS2, ZFAND1, SRSF8, AEBP2, RFX1, R3HDM4, PA2G4, NCSTN, COMMD9, ESYT2, KDELR2, SLC39A8, EIF5A2, ITGA5, FXR2, DDX46, CRIM1, PTRHD1, CDYL, HAPSTR1, FIBP, TSPAN2, GOLGA3, ARL1, PPP2R5C, RABL2B, MRRF, TBCC, ATP5MK, MTLN, PDCD11, CEP170B, ATP6V1G1, RHOD, ZNF655, DPP7, BCLAF1, MED13L, ARHGEF7, PPP2R5A, HINT1, THAP11, NBN, CLTC, HSPD1, TRABD, SLC20A1, SNX6, JDP2, DECR1, CHD2, POLR3D, NXPH3, ESD, H1-10, COX6A1, MRPL18, PSMB4, ATP6V0D1, TRAPPC2L, TAGLN2, MED8, C6orf89, MAP4K3, TP53, ARPC1A, CAMK2D, CCN2, SRGAP1, DNAJB6, SLC38A1, IST1, TMED10, SCRN1, MAVS, THY1, ATP5MJ, GALNT2, ACTB, ZNF362, SETX, FAIM2, ZNF619, RNF126, MRPL57, GLRX5, SBDS, HHIPL1, NT5DC2, PTGDS, SEC16A, TAF13, PTPA, NDUFS3, TRIR, APRT, MOB3C, SNAPIN, SPOCD1, TATDN2, RPL39, SKIL, SELENOH, BZW1, DELE1, CXCL12, RAD52, SRSF10, CETN2, RTN3, TDG, PRDM1, TAF11, TMSB10, PITPNB, LBH, THBS1, ZFYVE9, PDGFRB, CIRSR, CPSF1, PSMC4, UROS, PCF11, SH3PXD2A, ARL4C, SORBS3, ENTREP3, RARA, DENR, MIMS2, RPS27, CAPZA1, SLC9D1, RBMS3, TRIM33, MED28, FBXW7, ZNF804A, CBFB, LCMT1, SPTY2D1, YTHDF3, DCTPP1, RPL18, RAB34, MIEF1, CHCHD10, SLC39A7, WWTR1, PLEKHO1, DYRK1A, TMEM186, PGRMC1, ATP6V1D, CFAP97, TSPAN17, FAM234A, ZMIZ2, YWHAZ, NDUFA6, AKR1A1, MRPL21, SMG7, B9D2, IPO9, SWI5, ERLIN1, SSPN, RPL14, EMP1, NMI, ZHX3, RAP1B, F2R, ARFGAP3, NACA, ATF7IP, AP2M1, TUBB2A, NDUFV3, SNRPN, CDIPT, PLPP2, NOP53, TPD52L1, TUFT1, NDUFS4, GRB10, QTGAL, SDAD1, ZFYVE1, UBE3A, SFRP1, PPP3CA, RPS3, RFTN1, C5orf22, NSMCE1, C22orf39, MAP3K3, ADGRE5, SAMD1, CD81, SMIM30, CDKN1A, DHCR24, NLK, EDF1, SEC23A, PTPRA, LAYN, EEF2, ORC3, POLE3, KAT6B, EIF5, SNTB2, ARHGEF10L, SHISA4, APOBEC3C, CDK16, CEP95, VCP, WIPI2, ABCC1, RSPRY1, GNL1, ANKMY2, NDUFA13, PEX39, EIF2B4, CCDC112, ITGA3, UBA6, ANAPC5, HIF1A, YBX3, ARPC5, MTHFD1L, CSGALNACT2, POMP, RBM3, TMED7, CHMP6, IGFBP6, BRD3, RPS17, CHD8, BCL10, STRIP1, METTL5, CTTN, BICD1, UXT, IRAK1, NIBAN1, POLR2E, IPO8, LUM, CD164, NUDT1, TCF25, TAB2, SNX19, MSMO1, CYC1, H2AJ, ZMAT2, DHFR2, COIL, STYX, RAC1, GNAI2, BORCS8, DIAPH1, KRIT1, RPS25, VPS4A, FBXW5, ACBD6, TSR3, RUNX3, PPP1R35, MRPS21, TRIM22, ZBED8, KIF1C, SOBP, ABLIM3, NUDCD3, XPO7, NFYB, RIOK3, DIS3, MARCHF6, HTRA3, PABPC3, C1orf122, RHBDD1, RNF115, NCOR2, CUTA, COASY, PCMTD1, TMCO1, VPS41, IVNS1ABP, R3HCC1, CPNE3, SEC24B, TIMM8B, NRIP1, PSMD9, UTP4, ENY2, FBXL5, TLCD1, PSMF1, PHLDA2, NKAPD1, LUZP2, HIP1, NDUFB1, TCFL5, MRFAP1, FOXP1, FASN, LIMK1, ANAPC15, FADS3, GDF11, NELFB, SFXN1, PSMG2, TNFAIP6, PCBP1, CPNE7, HSPG2, SERPINF1, ARF3, TRIB2, QARS1, RPS23, TSG101, VMP1, PLEKHG2, DNAJC21, VAMP5, PARP1, GPR180, TMEM256, NHP2, DGKA, ZNF513, BTF3L4, MBD5, PATJ, TIA1, SCYL2, TAOK1, IER3IP1, GNG12, KIFC3, ZCCHC7, CSNK2B, HDGF, UQCC5, RPL38, CTDP1, MAD2L1BP, GFPT2, VCF1, PARVA, MBD2, SAT2, BAG5, SVIP, PKN1, GPATCH2L, RNF216, TMEM33, SUPT5H, PMP22, TRIAP1, HDAC7, HAS2, STAT2, SNX12, RAB2A, TMBIM4, DHRSX, LYSMD1, TTC31, RPLP2, FEZ2, YTHDF1, MPHOSPH6, PSMD11, FGF2, RAB32, SEPHS1, FERRY3, GOLPH3, EIF3E, PSMA1, SLC7A1, NSMF, SHOC2, ATXN7L3, SACS, PFDN4, RALGDS, SNRPD3, SIRT2, TPI1, RAN, PTBP3, RPL27, XG, VPS26A, FBH1, ATP5PF, CLK1, DCAF7, N4BP1, CAMK2N1, MYH9, MYO9B, RAB5IF, TAF5, NLE1, NAP1L1, PDGFC, ZC3H13, RXRA, FAU, PJA2, BACE1, ITPA, ATP5MG, SNU13, PCED1A, RNF38, ANKRD17, ODF2L, TCEAL9, SNX5, INO80, NAA50, DHDDS, UBA52, BTBD2, PSME1, BAG6, SCAMP3, ERBIN, DCTD, C5orf24, ZMAT3, RTF2, PLN, GTF2H5, MXI1, C6orf62, RHOA, NFE2L2, FAF2, RC3H2, CSRP1, PPP2R1A, LTV1, FAM193A, SLU7, GXYLT2, ATP1A1, CAAP1, TWF1, DZIP3, NAA38, NBDY, UBE2L6, SLC25A44, LSM5, SMARCA5, TLK1, TRIB3, PHAX, B4GALT5, PSME3IP1, VEGFB, ZNF75D, NDUFAF3, TMX2, USP33, ANKRD11, YKT6, DNAJB1, SBNO2, IGF1, NEMF, ARLN, CCDC34, TOR1AIP1, CIZ1, KRR1, UBE2T, MRPL3, NOL7, PRADC1, TWNK, PDXK, ACD, HLA-A, DESI1, PSMD8, UIMC1, ZBTB45, PALM, ERP44, DNM2, CCDC92, PDAP1, LRPAP1, ANXA5, ELOC, RAB18, CHD4, EXTL2, SF1, RALA, CD68, MKRN1, TST, TNFRSF14, TOPORS, MYLK, SERF2, HCFC2, TRIM44, DNAJC15, CDC25B, ARID5B, CLIC4, SRSF6, CHCHD2, MRPL30, PLS3, POLE4, PPP1R12A, UBR5, MKKS, REXO2, USP14, IGF2BP2, FAM107B, PAIP2, ATE1, CHD1, TGM2, RAB4A, GORASP2, CLPP, MSC, METTL2A, MRPS14, CDR2L, SMARCD1, TEX261, MAP7D3, MOSMO, PGRMC2, CNIH4, SLC25A11, MKLN1, SNX2, USP16, NHS, LAMTOR2, C14orf119, CAMK1, ANKIB1, SDC4, SLC17A5, SESN2, ATF6, AKT1S1, LONP2, TBL1X, RBSN, DPYSL2, XPNPEP1, TSHZ2, SBNO1, KATNBL1, ERF, NEK7, DEAF1, CALD1, RUFY1, NISCH, MED30, RTN4, TUBGCP2, ADNP, TANK, FGFR1OP2, STK10, EIF2AK1, NXPE3, TIMP1, EMC9, SPATS2L, COPA, ISCU, TNS3, SEPTIN1, GPR137B, GNB1L, GINM1, OTUB1, NOL8, CTXN1, PRIM2, RWDD2B, AP1S2, PGM1, TMEM208, NDUFB10, TRAPPC4, CCDC43, FAAP20, CLIP1, TMEM245, ZNF771, SDHAF2, ATG4B, RPL26, SMAD5, AKAP9, PPP1R3C, NDUFB11, TNFRSF10D, NKTR, MRPS35, FLOT2, LTBP1, SRRM1, ACTR1A, TXNL1, SRPK1, ASNSD1, PELO, ZNF549, ATAD1, SEPTIN2, POGK, RACK1, MSRB1, CLPTM1L, XTBD1, PSMC2, ABCF1, RARG, MRPS34, SSH1, MMP24OS, PDCD2L, STX2, SMPD1, MIER1, PAPSS2, NDUFB8, HK1, BNC2, EPHA2, CCNY, DNAJC10, VPS26C, PGP, CASC3, CHID1, NFKBIA, GRK4, IL27RA, ARCN1, DUSP22, PGK1, HINT2, HYOU1, RUSC1, KNOP1, LASP1, RFLNB, FRS2, PRDM6, KARS1, CAV2, DET1, SMARCA4, ANXA4, ATP5PD, CD109, GATC, CDC5L, LEPROT, PIP4P1, PNISR, PNKP, PIGS, LARS1, EPB41L1, GARRE1, ATP5ME, ATP5F1C, ARAF, IRS2, PHACTR4, LUC7L3, WDR31, ADD3, NIPSNAP1, CELF2, MAPDA, KLF6, MED10, DLGAP4, SOX4, RGS10, ABCC4, MSN, GPX4, PNKD, HOXB5, LRP10, SF3A1, USP8, ARID3A, KCTD17, CHD9, CSNK1E, CLIC1, GANAB, PHTF2, HSPB2, KLHL42, MPLKIP, SLF2, WASF2, CFL1, TUBG1, WAPL, RFK, TIFA, KANK2, PIGN, RPL34, CHCHD3, TPBG, ATP11C, GPR162, ACO2, CCDC71L, CD59, CXXC5, OFD1, HNRNPUL1, MAPKBP1, EFEMP2, VARS1, CHP1, LIMS1, FUBP1, C18orf21, MAP2, NFATC4, PEX10, PRAF2, TBX2, MICAL1, ATP5MC3, CIP2A, TNPO1, STARD7, CENPB, WSB1, EPC1, DYNC2H1, SOCS6, TOMM40, EGFR, RNF167, RNPEP, UQCC1, STX5, MAP3K2, NFU1, ELP2, HAX1, TSC22D3, SSR3, NAGK, MAML2, NDUFAF4, SMNDC1, SYT11, MNAT1, NDUFS1, KCTD14, ATP5F1B, TMEM9, PCBP2, SPECC1L, UBA2, SLC4A7, PSMB8, PEAK1, RPS16, VWA1, RNF7, SLC25A24, COPS6, NARS1, MT1X, PSMG4, PSMB6, PDP2, ADD1, TUBA1B, SLC25A5, CNTLN, SEC13, MRE11, TMEM42, ARPC1B, MTDH, RTCA, CPD, HACD2, DR1, STK24, ZNRD2, TRIM11, LARP1, MVK, RPL22L1, SIPA1L1, SARAF, FBLIM1, EIF4EBP1, ARHGEF25, ATP5MC2, PAXX, TFPT, TTC27, NUDT9, BMPR2, PON2, PEBP1, PAMR1, PRP4K, TP53RK, MED26, EEF1B2, PDZD11, DUSP6, HLA-B, LITAF, CTBP2, RHOG, FSAF1, GREM1, MEF2A, RPL13, ZMIZ1, PRDX3, TOX4, KCTD12, FOXK2, SMARCAD1, NEK11, HEXA, GBP2, GPATCH2, COPG1, CHMP3, PTGR1, ARHGAP29, SDC3, FOSL2, TM4SF1, VPS35L, MRPL52, TLE5, ZNF281, JAM3, TMEM45A, AGFG1
Column: jciinsight-8-167566-s086.xlsx-M_P_stable-PM_ratios_of_TGF-β1_95_CI_were_completely_within_the_PM_ratios_of_Control_95_CI_30_n_1494
Caption: Supplemental data set 4

Genes (1085): ZNF69, MESD, COX16, CSNK1G2, COTL1, ABHD2, UMPS, AP1G1, HAGH, BORCS6, ZNF226, GABARAPL2, ZSCAN30, B3GAT3, AGT, FYRD1, EPAS1, FBRS, ZNF587B, PFDN2, SPATA13, MANF, SPATA18, RAB14, NUTF2, PDHB, TRMT10B, AK3, PRMT2, PPP1R3E, PABPC1, ENTR1, TRIM25, ELF1, SYPL1, SLC52A2, LMLN, ZNF304, SRRM3, PNO1, GPKOW, NECAP2, VRK3, RAP2C, LSM4, NT5DC1, ALG14, LRP12, ACSS3, UFC1, IDS, CSPG4, CAND1, STMN1, B4GALT1, MRPL28, EMC4, SLC14A1, PIN1, BRI3, NXT1, BIRC2, MPZL1, PURA, TENT5A, CCNH, DDB2, POFUT4, SH3KBP1, GPAA1, TLNRD1, UAP1L1, ATG3, PDLIM5, GMPPB, GLIPR2, C2orf68, ZSCAN18, ACAD9, BBS7, SRA1, DYNC1LI1, ANG, POLR2K, STX18, SHC1, UBE2A, EEF1E1, SKIC8, HIPK1, DPH2, TSC2, UBA1, SEC61B, AARS1, SLC25A23, GAR1, MOSPD3, MPHOSPH9, TMEM230, STAT3, MT2A, RPL10A, BNIP1, GADD45B, FTO, SLC18B1, KRT10, ATP8B2, SNRPG, CPEB1, RETREG2, VPS25, STRADA, CSRP2, EXOSC6, ZNHIT1, SMCO4, SCMH1, RAB33B, GDE1, GFUS, ADGRA2, MYL6, ABI1, SHQ1, NIPA2, GOLIM4, ZNF800, PROCA1, NUDT7, GOLGA1, SLC25A39, VAC14, UTP15, VAV2, PPP4R3A, ZNF784, PIK3R1, PARD3B, MARCKSL1, LYPD1, CUL4A, FBXO11, ZFP91, PNPLA8, USP39, SLC66A2, SIK3, DBNL, GSTM3, SPMIP4, TMEM98, DENND10, RARS2, ABHD15, CKB, MRPL17, BLOC1S4, SUPV3L1, ZNF268, TIAL1, PRSS23, PHB1, TOMM7, LIMD1, VDAC3, ERGIC2, UBL5, SRPRB, TMEM59, CBX5, EI24, CYLD, UQCRC1, THUMPD1, PRRC1, PRRC2C, ZNFX1, ELL2, KXD1, RPS29, CNOT3, SERINC5, VTI1B, MEGF8, CRTAP, OAZ2, PEX13, FKBP11, FASTKD5, CMTM3, EZR, TLN2, PPP4R1, ARL8A, VKORC1, DOK5, LSM14A, ASAP2, IFNGR2, COA3, TBCEL, EGR1, ATP9A, WNT9A, SMOX, TMEM147, ENOX1, TAF3, COX20, POLR2H, RPS21, RBPJ, ZSWIM9, RPL7A, MRPL48, BNIP3L, OGDH, TPGS2, RPL4, PCMT1, RPS18, SNCA, LRRC56, LTN1, CEP68, SIRAL2, CHD1L, HEATR6, CNOT12, TNFRSF10A, EIF4A3, SLC35E1, SRP9, DYNLRB1, DCTN6, NTMT1, DPH3, PPAN, GNPTG, BOD1, HDGFL3, NOP10, ITGA6, KDM7A, RALB, PIK3R4, TMEM167A, NAB2, KHSRP, DHX58, DOP1A, LYPLA1, THAP12, COMMD7, PSMB2, PER3, CD63, PPP1R10, PIP4P2, DCAF13, ZNF579, AVEN, FAN1, PIGC, ZDHHC12, LEO1, EXOC6B, MAP3K13, UBE2J2, FBXO45, BBS12, MAP1A, PPIA, IFFO1, BMI1, ZNF48, GOT1, CREB1, PSMA5, PRR13, SMARCC2, SZRD1, DSTN, ZNF449, TCF3, SELENOF, TNRC6B, FKBP3, RNF181, TRAPPC2, NDFIP1, RGP1, IL17RC, PITPNM3, N4BP2L1, MTCH2, PAOX, GCNT2, LSM10, TMEM214, ZNF174, PCNP, WDHD1, PLAU, NFKBIB, MRAS, SERTAD1, EIF3F, NQO1, FAM151B, WIZ, ANAPC11, SLC35B3, CARD8, ZNF664, WIPF2, ZNF678, NEMP1, FOXK1, MAP2K1, CNOT2, KTI12, CYB561A3, ACTR1B, IAH1, ZWILCH, HSPB1, LYSMD2, TRRAP, EMC6, ANKRD12, PELI2, DCLRE1B, GNAS, A2M, SUPT20H, TUB, ZNF32, TAF6, SAR1A, THOC7, HNRNPL, RNF2, HMGA2, ABHD4, GPR153, SHFL, SLC39A13, FAM13B, RABIF, IPO7, ZNF24, ANKRD29, FOXN3, FBN1, CHN1, C1S, RAF1, MPST, CRABP2, NKX3-1, N4BP2L2, GALC, TSPO, SLC39A9, EXOSC8, PEX2, RRAGC, TXNDC9, PPRC1, NCKAP5L, DTWD1, UBAC2, SLC2A6, LAMTOR3, SLC35B4, ARL8B, TPT1, ATXN3, H2BC5, TET2, EDRF1, B2M, USP20, FAM13C, LHFPL2, UPF3A, FRY, HSD17B8, PCDHGC3, TMEM126B, CLCA2, ADIPOR1, CSMD2, TMEM184B, ITPRID2, SPR, SPRING1, PLXND1, NDUFAF2, ATP11A, RPLP1, ITPRIPL2, COMMD1, MARS1, ATG5, FAH, CAB39, ASH1L, VCAN, RPS10, EFTUD2, UQCR10, COL18A1, SMIM10L1, APOL2, ALKBH8, THYN1, ZNF785, TXNDC17, RPL10, CTDNEP1, GAS6, IL21R, RPLP0, GLTP, TBC1D24, RAP1A, MSRB3, GTF2H1, BRK1, ZBTB46, ATN1, ICMT, NUDT16L1, CYB5A, GASK1B, VPS9D1, PCNT, NUDT3, TMEM14C, FLNB, FNTA, ZNF384, URM1, BTBD6, TRPA1, DENND1A, ENTPD7, ATG12, MAGT1, AKT2, PCBP4, PLXNA3, HHEX, PPP1R18, GABBR1, RBM33, METTL21A, CCDC9, RPS19, SHISA5, DAPK2, PTPN23, VAMP2, PIH1D1, TMTC4, GLO1, FAM120A, TACC2, IPPK, SMIM3, ZSCAN12, PPDPF, TTLL12, B3GALT6, PPCS, SERTAD3, GCLM, AGPAT3, TNFSF12, KLC1, KRCC1, LRRC8A, SNX11, C11orf96, DYNLT1, CDK5RAP1, KLHDC8B, SLC22A17, COL5A1, NECTIN3, WDR12, TEAD1, STX12, ECI1, PRR14L, AAK1, TMEM86A, RPL6, TPST2, SEPTIN9, CUX1, SDHA, FBXL22, NSFL1C, PDCD5, ASXL1, ANKRD36C, RTN4IP1, ERH, ZNF224, RBMS2, PCBD2, MRPS5, PICALM, CEP41, ATMIN, CC2D2A, SNRPE, CEP128, SELENBP1, SPCS2, ARL6IP6, ARPP19, TRIM35, FAM133B, TXNDC12, ZC3H7B, MRPL27, UBAP2L, MRPL22, LAGE3, DLAT, SRPRA, SLC35A2, SHC3, MKNK2, SPATA7, GLMP, ZNF623, COMMD6, SEC22A, CRY1, DGUOK, C12orf75, RDH10, SPCS1, MYL6B, MTURN, ZFAND3, AP3S1, ARL2BP, NDUFB7, PARD6A, TPCN2, CUL4B, NQO2, FOXD1, GTF3A, EXOSC1, RBPMS, VLDLR, TRPV2, BLOC1S3, COQ6, TBC1D10A, PHC3, ADSS2, PPP5C, RCOR3, QNG1, YAE1, ITGA2, GRPEL2, ZDHHC8, EMC8, TMED9, AGFG2, FGD1, PPIP5K2, FAM161A, IRAG1, COX6C, SLC7A5, RPF2, ROR1, KLHL36, SLC41A3, LRRK2, ACADSB, ADI1, SKP1, NDUFA3, PAK1, SUPT4H1, TLE1, DNAL1, PDLIM7, CCND2, DEXI, KIAA0930, MSRA, TBCB, DNAJC9, HINT3, TNFRSF12A, AFF1, ZBTB4, MEX3C, TEAD3, MYL12A, SYNPO, SYTL3, IGFBP4, HMG20B, NUDT5, ADPGK, ZNF430, TIMM9, RERE, HPS6, NAP1L3, EGLN1, ALDH1B1, ZNF414, EXOC2, FAM149B1, CDC42EP3, CC2D1A, GPSM3, ADCK2, MTMR11, DVL2, COMMD4, RTCB, ASAH1, TP53I11, ETNK1, DCAF5, RPL26L1, STX8, IKBKB, ABCF3, DEDD2, PANK2, ZNF419, UBAP2, LYRM2, HIGD1A, LTAP1, TRAF5, ZNG1A, UBTD2, TRIM56, BCL2, C8orf82, ZNHIT3, CEP44, SLC41A1, TAF7, IL17RE, TSPAN3, DMAP1, CASP3, SLC39A14, NIF3L1, HYAL2, MED14, RPS12, CHUK, ADH1B, RBM45, ST6GALNAC6, ACACB, TBX3, ANKH, FHIP1B, TTC33, CTF1, GALE, SEC23IP, PHF21A, PHKG1, ABCA1, NAA25, MRPS23, LXN, TYW3, ATP5PO, PTAR1, DNAJB11, ATXN2, CLEC16A, YY1AP1, PDCD6, ZNF674, RPSA, TMEM17, LRRCC1, AKNA, FTL, NUDT15, HMGB3, MAPK8IP1, ASAP1, PFN1, WDR83OS, CDK2AP2, CD74, TOM1L2, NUFIP2, SH2B3, H2AZ2, TSEN15, SNX8, EIF2D, SELENOS, CDC42SE1, TSFM, SEC22B, PPM1A, OST4, PPP6C, VPS37A, LNPEP, CMKLR2, SYNE1, NUAK2, EMG1, FGF13, MRGBP, DPP3, MAPK13, NRAS, ATOX1, UBE2R2, ACP1, PPP1R13L, TRMT5, HP1BP3, WTIP, PSMB3, RNF24, RPGR, MAPRE1, GTF2A2, CHMP1B, UEVLD, BPTF, GTF3C6, CHCHD6, GNPNAT1, SRP19, STX16, POMGNT1, RBX1, CHIC1, MLX, PEX11A, SNAP23, NUP37, BANF1, TMX1, MED15, RHBDD2, S100A4, ZNF684, PFKFB4, HSD17B4, IRS1, AGTRAP, HMGN1, MLEC, SYNPO2, BLCAP, BABAM1, HGS, ETAA1, RPL31, PSD3, RSBN1L, COX17, FBXO31, RBM19, PRPSAP2, PARL, MICOS10, CACUL1, STRN4, OAF, GBP1, HABP4, ROMO1, SRRM2, IREB2, RUFY3, PSPH, PFN2, S100A11, GEM, CDC6, ADAT2, ERC1, TRIM14, AGO3, MED24, DPP9, XXYLT1, SSBP4, TUSC2, RPS2, RAB1A, HMGA1, ARHGAP31, ARHGAP23, RAB22A, ZNF486, BID, PPP1R12C, PDCL3, DPY30, GATD1, ITPRIP, CDK13, NPLOC4, INAFM2, SCRN2, SRSF3, SMAD2, HDDC2, TTC3, ZDHHC7, CTDSPL, METTL23, MRPL40, LSS, ZBTB44, MEX3D, BCL3, MEIS1, SELENOW, BRD1, HHAT, SFXN3, HMCES, PNRC1, WSB2, PINLYP, MBOAT2, ABCB8, PDSS2, PABIR2, RBM4, FHIT, BAHCC1, LTBR, TTI1, SNX3, EIF3A, PBX3, ZFP1, COPS9, VAT1L, SDHB, ZNF181, CAV1, MAZ, CCT4, MAML1, ZNF772, ZBED6, TMEM107, DNM1, NAE1, VBP1, BLOC1S1, ZNF212, AHNAK, COMMD8, STPG1, IFRD1, MXRA7, MAP2K7, ELOB, B4GALT3, MARCHF3, MRPL1, PLAGL1, CDKN2A, UQCRQ, BUD23, REEP2, JTB, ZNF184, DNAJB4, DFFB, TRMT1, CDC42EP1, HNRNPF, TMEM65, NDUFA9, B4GALT2, ATP9B, DEDD, TMEM121, SRI, RNFT1, BPI, ATRAID, HERPUD1, MRPL13, SLC25A33, ARMC6, HMGN5, CCNL1, RRAS, CTDSP2, RPL24, FHL1, STMP1, ELK1, TMEM126A, MYOF, PRELP, FTSJ1, KRT81, LRPPRC, PABPC5, SLC2A4RG, PDHX, CSPP1, PPP1R9B, CTHRC1, PAPOLA, EIF3H, POLR1A, MAPRE3, DENND4B, RIN3, POM121C, COX7A1, SOD1, GNAI1, SUMO3, SNRPD2, CAPN1, TMEM158, WDR20, ZNF207, POLD4, ZNF266, MBNL1, RNF11, INF2, RPL29, COQ9, TMEM100, UMAD1, TM9SF1, FCGRT, PRKAA1, GPX8, PXDC1, CTSC, ZNF703, ADAMTS2, INTS13, EIF4E, BTBD3, TVP23B, RPL36, FKBP1A, UBE2E3, CHMP5, DNAJC14, GCNA, MAP1LC3B, CBLN3, C9orf78, MAPK1IP1L, PHKB, FAM162A, HNMT, PLCD3, FASTK, MRPL36, ZNF532, BBS9, HAUS8, TSPAN6, PERP, VARS2, HSPA13, MAPK7, NTNG2, FGFRL1, UCK1, TRUB1, FBXO32, PGAP6, TRMT112, NAT14, UBE2I, NELFA, IL33, SON, GDAP2, POLD2, BAK1, KANSL3, GLRX, AKAP12, FERMT1, MDM2, ATP6V0E1, CNN1, GNB1, COL5A2, TCEA2, C12orf57, TCTA, NFKBIE, BUD13, CZIB, TBC1D4, ILKAP, CPSF6, HADH, GPX1, MRPS28, STAT6, UQCR11, PPIL2, LBR, CHD3, RFX5, QDPR, PRELID1, RIF1, RANBP1, MBTPS2, NOP16, USO1, PLEKHM1, TYW5, POLR2D, ACBD3, TECPR2, UBIAD1, TBC1D14, ZSCAN32, CWC15, PSEN2, C1orf198, PLPP1, CCDC9B, BLOC1S6, DACT3, AMN1, PPIE, FOXC2, TBCD, RASGRF2, NTAN1, BORCS7, UBE2N, TSPAN13, TMOD3, C1QTNF1, TTC1, SLC71A1, RNPEPL1, LRRC47, TRIM3, CRYZ, ZFYVE28, STOML2, FBXW2, RABL2A, TMEM205, MORF4L1, NDST2
Column: jciinsight-8-167566-s086.xlsx-P_M_shift-mRNAs_that_were_shifted_from_Polysome_to_Monosome_p_0_05_X_1_n_1170
Caption: Supplemental data set 4

Paper: PMC10132153 (part 3 of 5)
